Paper: PMC7848146
Source: Rummagene, which extracts columns of genes from supplementary tables. Genes are given as human symbols even where the study used another organism, and not in the table's order.

Column: fonc-10-606300.nxml--Type
Caption: yet, although they may be involved in the occurrence and development of brain metastasis (**Table 2**)  Potential biomarkers in lung cancer driver genes and the targeted drugs in brain metastasisEGFRALKPF-06463922ROS1METRETKRASBRAFERBB2NRG1PIK3CA
Genes (9): ALK BRAF EGFR ERBB2 KRAS MET NRAS PIK3CA RET

Column: fonc-10-606300.nxml--Gene
Genes (10): ALK BRAF EGFR ERBB2 KRAS MET NRG1 PIK3CA RET ROS1
